Paper: PMC3565774
Gene lists read by software from the paper's tables and supplementary files (Rummagene). Names were converted to human gene symbols, whatever the organism studied; row order is not kept.

Column: tp201289a.nxml--Unnamed_16; tp201289x2.xls-S4-Unnamed_20; tp201289x2.xls-S5-Unnamed_20
Caption: of which could be expected by chance (P=0.64). None of these SNPs was significant (**Table 2**)  Top findings based on the meta-analysis of two GWAS data sets and their follow-up studyBDKRB2eMCPH1CNTN4C9orf171MIPEPAGBL1WWC1RASSF2
Genes (7): MIPEP, RASSF2, CNTN4, AGBL1, MCPH1, CFAP77, WWC1

Column: tp201289x2.xls-S1-Unnamed_8
Caption: Click here for additional data file
Genes (9): APOL3, PDZD2, KCNA3, KDM4C, ZNF492, PENK, CNTN4, SPP2, TMPRSS4

Column: tp201289x2.xls-S2-Unnamed_8
Caption: Click here for additional data file
Genes (32): MAGI2, MS4A15, MCPH1, TMEM35A, UROC1, POU6F2, MIPEP, ASB3, KANK1, SCHIP1, FRMD4A, CDK19, GRM6, BLOC1S3, ACOT12, RASSF2, AHCY, NPHP4, ALDH9A1, CDCP1, ARMC9, ERLEC1, CKMT2, CFAP77, ZCCHC9, PPM1L, PTAR1, CACNG4, GPA33, KTN1, LPP, CA6

Column: tp201289x2.xls-S3-Unnamed_13
Caption: Click here for additional data file
Genes (19): SLC36A1, PCDH7, WWC1, CNTN4, MIPEP, MCPH1, KTN1, AGBL1, TMEM35A, RYR2, CCR4, AVEN, SHANK1, TBX5, EIF2B5, ASIC2, CFAP77, DISP2, RASSF2

Column: tp201289x2.xls-S9-Table_S9_Association_analyses_of_prior_candidate_genes_based_on_the_result_of_the_meta-analysis_of_GWAS
Caption: Click here for additional data file
Genes (327): NRXN1, POMC, CHRNE, PIGR, CNTNAP2, CCK, HOMER2, GABRA4, LYN, HOMER1, INPP1, DLG1, RGS7, NLGN2, CNTN3, GSR, GRK3, PLCB4, NSF, CARTPT, NR3C2, PMCH, NSUN4, ADRA1A, NEUROG1, NRP1, HTR1F, GRIA4, PAH, IL24, SNAP23, SNAP91, DLGAP4, ATP10A, GRIA2, GLRA2, CCKBR, NTRK2, ELN, GRM2, AGTR1, NLGN1, HTR1E, SRGAP2, NTSR1, TACR1, CHRNA1, BDKRB1, GMFB, L1CAM, PRKCA, SLC6A2, NRXN3, MAOB, NTRK3, GABRB1, NPR1, LHCGR, GDNF, GLRB, PGR, GABRE, GABRB3, SSTR4, SLC6A4, GNRH2, S100B, IL20, GABRA2, CHRM5, IKBKE, CCKAR, ADRA1D, APOE, GRIA3, VIPR2, GLRA3, NPY, GALR1, OXTR, BDNF, DLG3, HCRTR2, PLCD1, CHRNG, SLC6A12, PRL, SSTR2, GNRH1, GABRA3, CHRM2, CNTNAP1, GABRA5, GABRA6, GRPR, GHRL, GRIK5, NCAM2, GRM7, GRIK3, CORT, SLC6A11, GABRR3, GALR2, SERPINA6, GRIN2B, ADA, AGT, GABRG3, NTS, MAOA, SLC6A1, NRG2, GABRP, ASTN1, GRIK1, PDXK, AVPR2, TSPO, TFIP11, MCHR2, GAD1, ADORA1, ABCG1, TAC3, LIF, NEUROD1, PICK1, SLC1A2, SLC6A9, OASL, HOXA1, NTF3, PLD2, CALCB, SHBG, SLC17A6, GABRR1, CAMKK2, NPY2R, RGS2, HTR3B, DRD2, ALAD, TPH2, PYY, SDC2, LEPR, CNTN1, CNTF, TPH1, INHBA, CHRM3, UCN, HTR4, RELN, GRM6, RAPGEF4, ADCYAP1, GABRA1, IL19, CNR1, SLC1A3, NPPA, NRXN2, GRM5, ABCB1, SNAP25, DBI, NGF, CHRNA6, GRM8, AVPR1A, ACTN2, NPSR1, CHRNB1, NTRK1, VIP, DBH, GALR3, NGFR, NCAM1, OSM, NEUROD4, EPHX1, HTR6, DDC, GAL, ASTN2, SLC6A13, OPRD1, P2RX7, SLC15A2, SLC6A5, P2RX4, PLCG1, S100A10, HCRTR1, GLRA1, TRH, GABRR2, NBEA, DRD4, GABBR1, NPY1R, NOS3, COMT, IL10, GRP, DRD1, PLCG2, TH, ADORA2B, ASIC1, CREM, OPRM1, CHRNB4, OPRK1, BDKRB2, GABRB2, UBE3A, GRIK4, GNB3, PDYN, ADRB2, CHRM1, GRIA1, GLO1, SCN1B, DAOA, GRIP1, CHRNA7, ARHGAP35, PIK3CG, CRHBP, PENK, TRHR, SSTR1, PLCD4, SHMT1, GABRG1, CNTFR, NTSR2, CRIPT, CNTN6, TAC1, SSTR3, CRHR1, HTR1D, DISC1, GDF2, AKAP9, GNRHR, HTR2C, FAAH, HTR1B, HTR1A, GABRG2, VIPR1, ADRA1B, EPB41L4A, ACHE, CHRND, PTN, HTR3A, RASSF5, AUTS2, SLC1A6, ADORA2A, GRIN3A, CAMK1, DLG2, SLC1A7, HTR2B, CPSF4, MAGI2, SLC1A1, ADCYAP1R1, GABRQ, PLD1, CHRNB2, SST, CHRNA2, CRHR2, CHRNB3, SLC1A4, NR3C1, LEP, NRCAM, GRIK2, ALDH5A1, CHRNA4, ADORA3, CNTN5, NPR3, PREB, SLC17A7, EGF, PTGDS, FCMR, HTR5A, KNG1, GRIN2A, CDH2, ESR1, SLC6A3, HTR2A, DRD3, NPR2, GRM4, NRG1, NOS1, SNAP29, PPP1R1B, SHMT2, AANAT, CALCA, EGFR, PRLR, NPY5R, GHRHR, CNTN2, GAD2, NPPB, CHRNA5, PNMT, GRM3
